Paper: PMC12300803
Gene lists read by software from the paper's tables and supplementary files (Rummagene). Names were converted to human gene symbols, whatever the organism studied; row order is not kept.

Column: jpm-15-00268.nxml-Table_1-Gene
Genes (5): GJB1, MPZ, MYH14, MFN2, PMP22
